Gene lists read by software from the paper's tables and supplementary files (Rummagene). Names were converted to human gene symbols, whatever the organism studied; row order is not kept.

Genes (6): SEC24A RTN3 SEC24B SEC24C RETREG1 SEC24D
Column: elife-71642.nxml--Target_gene

Paper: PMC8486381
